Paper: PMC8287240
Gene lists read by software from the paper's tables and supplementary files (Rummagene). Names were converted to human gene symbols, whatever the organism studied; row order is not kept.

Column: main.nxml--DFP
Caption: on connectivity with the dataset and known pathways from literature (Tables 4, 5, and **6**)  IPA proposed signaling nodes likely to be involved in the network at 24 hTNFPDPK1IFN-gPTENALDH1L1CLEC6AGPR19LAT2NQO2RASGRF2SH2D2AATE1TRAFD1CRKHCKMAP3K2NCF4PLCB3UBE2NCARD6FGRMAP3K4RPS6KA3TIRAP
Genes (23): ARID5A CD74 CD79B CEACAM1 CLEC6A FCER1G FCGR2A FCGR2B FGR GPR19 HCK LAT2 LTB4R NCF4 PDPK1 PLG PTEN RASGRF1 RASGRF2 RPS6KA3 SELL TNF TYROBP

Column: main.nxml--CPO
Genes (23): ALDH1L1 ARID5A ATE1 BTG1 CD79B CLEC6A CRK FCER1G FGR GPR19 HCK LAT2 NCF4 PDPK1 PPP2R1A PTEN RASGRF1 RASGRF2 RPS6KA3 SH2D2A TNF TOLLIP TRAFD1

Column: main.nxml--CORT_DFP
Genes (22): BRAF CDH16 CNR2 HAVCR2 IL7 IQGAP1 ITCH KITLG LRBA NKX3-1 PDPK1 PIK3CB PIK3CD PIK3R2 PTEN ROCK1 S1PR1 TNF TNFSF10 TSC1 TSC2 VHL

Column: main.nxml--CORT_CPO
Genes (23): ALDH1L1 ATE1 CARD6 CLEC6A CRK FGR GPR19 HCK LAT2 MAP3K2 MAP3K4 NCF4 NQO2 PDPK1 PLCB3 PTEN RASGRF2 RPS6KA3 SH2D2A TIRAP TNF TRAFD1 UBE2N
